Paper: PMC7299931 (part 3 of 3)
Source: Rummagene, which extracts columns of genes from supplementary tables. Genes are given as human symbols even where the study used another organism, and not in the table's order.

Column: 41467_2020_16682_MOESM11_ESM.xlsx-Supplementary_Data_8-Unnamed_39
Caption: Supplementary Data 8
Genes (55): CFAP97, ADAM29, SORBS2, RWDD4, MTNR1A, UFSP2, ING2, GALNT7, IRF2, GALNTL6, GLRA3, ENPP6, FAT1, SLC25A4, ACSL1, HMGB2, TRIML1, KLKB1, CEP44, SCRG1, LRP2BP, PRIMPOL, SAP30, CCDC110, WWC2, TRAPPC11, HPGD, SPCS3, TRIML2, HELT, WDR17, NEIL3, SNX25, STOX2, CDKN2AIP, TLR3, CENPU, HAND2, F11, FBXO8, AGA, CLDN24, CFAP96, GPM6A, ASB5, DCTD, CLDN22, ANKRD37, ZFP42, SPATA4, CYP4V2, FAM149A, PDLIM3, CASP3, VEGFC

Column: 41467_2020_16682_MOESM11_ESM.xlsx-Supplementary_Data_8-Unnamed_41
Caption: Supplementary Data 8
Genes (59): RAB31, TXNDC2, TUBB6, AFG3L2, ZBTB14, RAB12, MYOM1, TGIF1, APCDD1, NDUFV2, L3MBTL4, RNMT, CEP76, VAPA, THOC1, ENOSF1, LRRC30, GNAL, PRELID3A, LAMA1, SPIRE1, LDLRAD4, DLGAP1, NDC80, YES1, PIEZO2, CHMP1B, EMILIN2, CEP192, COLEC12, USP14, MYL12A, SEH1L, ADCYAP1, PTPRM, ANKRD12, MYL12B, MTCL1, EPB41L3, PPP4R1, METTL4, PSMG2, TYMS, AKAIN1, SMCHD1, NAPG, PTPN2, IMPA2, RALBP1, LPIN2, TMEM200C, MIMS1, MC5R, ARHGAP28, MPPE1, CETN1, CIDEA, TWSG1, CLUL1

Column: 41467_2020_16682_MOESM11_ESM.xlsx-Supplementary_Data_8-Unnamed_42
Caption: Supplementary Data 8
Genes (104): PEX5, GAPDH, NCAPD2, RHNO1, FKBP4, KCNA5, DPPA3, MLF2, GALNT8, RAD52, C3AR1, NANOGNB, LTBR, CACNA1C, USP5, NDUFA9, VWF, C1S, CD27, ACSM4, RAD51AP1, CLEC4A, SLC6A12, SPSB2, NINJ2, CD163, IFFO1, TAPBPL, AKAP3, LAG3, GNB3, KDM5A, SLC2A3, KCNA1, SCNN1A, NANOG, C1R, WNK1, TPI1, EMG1, GPR162, P3H3, VAMP1, TULP3, ING4, COPS7A, LRRC23, CRACR2A, WNT5B, PHB2, SLC2A14, CHD4, NRIP2, TIGAR, CACNA2D4, PTPN6, CCND2, LPCAT3, B4GALNT3, NECAP1, CLSTN3, APOBEC1, CDCA3, IQSEC3, DCP1B, RBP5, FGF23, CD163L1, TEAD4, C1RL, KCNA6, TSPAN9, FBXL14, ADIPOR2, FOXJ2, C12orf57, ERC1, LPAR5, ATN1, ZNF384, FOXM1, PLEKHG6, NTF3, PARP11, MRPL51, PRMT8, ENO2, CD9, PIANP, LRTM2, CLEC4C, ACRBP, FERRY3, NOP2, ITFG2, ANO2, DYRK4, SLC6A13, TNFRSF1A, CCDC77, CD4, GDF3, FGF6, PTMS

Column: 41467_2020_16682_MOESM11_ESM.xlsx-Supplementary_Data_8-Unnamed_43
Caption: Supplementary Data 8
Genes (38): IFNA2, MTAP, PLIN2, SH3GL2, ADAMTSL1, IFNA16, IFNA1, IFNA8, ELAVL2, IFNE, IFNA5, IFNA6, FOCAD, RRAGA, IFNW1, DMRTA1, IFNA17, IFNA4, IFNA7, HAUS6, MLLT3, CDKN2A, TUSC1, IFNA14, CDKN2B, DENND4C, KLHL9, IFNA13, HACD4, CNTLN, SLC24A2, BNC2, ACER2, IFNB1, SAXO1, IFNA21, RPS6, IFNA10

Column: 41467_2020_16682_MOESM11_ESM.xlsx-Supplementary_Data_8-Unnamed_47
Caption: Supplementary Data 8
Genes (13): HEPACAM2, VPS50, SAMD9, LRRD1, FAM133B, PEX1, KRIT1, SAMD9L, RBM48, GATAD1, CALCR, ANKIB1, CDK6

Column: 41467_2020_16682_MOESM11_ESM.xlsx-Supplementary_Data_8-Unnamed_51
Caption: Supplementary Data 8
Genes (506): PCDHA3, HSD17B4, CCDC69, PCDHA10, PCDHGA5, P4HA2, PCDHGB7, PCDHAC1, FBXW11, RASGEF1C, PCDHB8, LRRTM2, RNF44, GABRB2, SMIM3, GABRG2, PLAC8L1, DCTN4, ZBED8, NR3C1, FEM1C, OR2Y1, CDHR2, SRP19, WNT8A, RAPGEF6, GDF9, COL23A1, STK10, PCDHGC5, HSPA9, PDGFRB, PJA2, SCGB3A2, MRNIP, KCNIP1, CD74, IL13, THG1L, MAML1, SAR1B, FAM193B, RBM22, ECSCR, FER, POU4F3, PDLIM4, PCDHGA11, DDX41, FAM53C, PCDHGB2, UBE2D2, NEUROG1, PCDH1, NDUFA2, LYRM7, FAT2, DOCK2, GRPEL2, RELL2, NSG2, CCNI2, CANX, CDO1, CDC25C, BRD8, LCP2, TNFAIP8, SPINK9, ZCCHC10, PCDHA7, C5orf24, GIN1, CHSY3, TRIM41, PKD2L2, HRH2, SGCD, CDKL3, ZFP62, PCDH12, HNRNPAB, MACIR, RAB24, FBXO38, SPINK7, WWC1, GLRA1, ERGIC1, TRIM36, TBC1D9B, NUDCD2, DIAPH1, GM2A, ATP10B, TLX3, ZNF879, ATOX1, HDAC3, SPARC, TRPC7, GABRP, PCDHB13, PCDHGA4, NRG2, RACK1, HNRNPH1, PCDHGB4, PCDHA4, ANKHD1-EIF4EBP3, SLC26A2, CSNK1A1, STC2, MRPL22, MSX2, CNOT6, VDAC1, SLC22A4, SLC36A2, LARP1, EPB41L4A, GPRIN1, HK3, PCDHB16, SLC35A4, HARS1, PCDHB9, SPDL1, ARSI, RMND5B, SYNPO, SMAD5, CATSPER3, GARIN3, PWWP2A, EIF4EBP3, SNCAIP, ETF1, PITX1, PROP1, SLC36A3, GALNT10, FGF18, LTC4S, MAN2A1, RNF130, RPL26L1, MYOZ3, HMMR, SLC6A7, FGFR4, SPATA24, PCDHA9, PCDHGA7, ADAMTS2, BTNL3, CPEB4, NKX2-5, CCNG1, CSNK1G3, PCDHA6, ACSL6, ARAP3, WDR36, IGIP, PANK3, UBLCP1, PTTG1, SIMC1, HIGD2A, HAND1, MYOT, FBLL1, ADAMTS19, NDFIP1, PCDHAC2, PCDHGA8, IRGM, TENM2, SFXN1, PCDHA1, APBB3, WDR55, PFDN1, ISOC1, NME5, SPINK6, GRAMD2B, PCDHB11, ADAM19, ADRB2, PCDHB12, KIAA1191, LOX, SLC36A1, CXXC5, SPMIP10, KDM3B, GPX3, REEP5, TMED7-TICAM2, GEMIN5, BNIP1, APC, SLC23A1, SPINK5, PRRC1, PCDHGC3, PCBD2, CAMK2A, MED7, DPYSL3, F12, TICAM2, CPLX2, OR4F16, GRIA1, HBEGF, SPRY4, FAM153A, PRR16, CDC42SE2, ZMAT2, MACROH2A1, GPR151, GFPT2, NUDT12, FAXDC2, CD14, YIPF5, SPINK13, DMXL1, C5orf63, DELE1, UBE2B, PRELID1, KIF20A, SNX24, PCDHA11, KCNN2, TMCO6, PCDHA12, GRXCR2, GFRA3, PCDHB1, SNX2, CAMLG, KIF3A, MGAT1, ZNF354B, PCDHB6, CYSTM1, RNF145, EFCAB9, TIFAB, FCHSD1, ITK, NSD1, SOX30, STARD4, PAM, PFN3, SLIT3, IL5, BOD1, KIF4B, LECT2, PPP1R2B, HTR4, SPINK14, TCERG1, AFF4, DCANP1, FABP6, MAT2B, NIPAL4, NPM1, FBXL17, RPS14, CCNJL, DNAJC18, FNDC9, PHAX, DCP2, CLK4, CTXN3, MFAP3, CSF1R, IRF1, LVRN, CSF2, ZNF300, INSYN2B, ZNF354A, PPARGC1B, JADE2, SLU7, GMCL2, SH3RF2, CYFIP2, SCGB3A1, FAF2, C1QTNF2, ANKHD1, PHYKPL, RANBP17, PCDHGA10, FLT4, PGGT1B, SAP30L, PDE6A, TGFBI, ANXA6, ARHGEF37, CEP120, LEAP2, DDX46, RNF14, RARS1, EIF4E1B, JAKMIP2, FTMT, PDLIM7, THOC3, OR4F3, MGAT4B, KCTD16, UQCRQ, BTNL9, NDST1, SLC4A9, CCDC112, PCDHB14, HMGXB3, HINT1, TCOF1, ALDH7A1, PCYOX1L, C5orf46, COMMD10, SLC22A5, ZNF608, SLC25A2, PCDHGA3, EBF1, DRD1, PCDHB2, PCDHGB3, IL12B, MAPK9, FGF1, FAM170A, PRR7, ATP6V0E1, B4GALT7, PCDHGA12, CLTB, LMAN2, FBN2, HSPA4, HAVCR1, LARS1, CLINT1, PCDHB5, DBN1, PCDHGA9, UIMC1, CAMK4, AP3S1, SLC27A6, SRFBP1, PSD2, SNCB, PCDHB4, KCNMB1, OR4F29, PCDHB10, NREP, SHROOM1, SRA1, SH3TC2, TSSK1B, CTNNA1, SH3PXD2B, ATG12, LMNB1, PCDHGB5, PPIC, TMEM232, PCDHGA1, STK32A, TIMD4, PCDHA2, TIGD6, IL17B, DOK3, PCDHGA6, CDC23, PRDM6, CREBRF, PCDHB7, PCDHGA2, MXD3, G3BP1, RUFY1, C5orf58, GABRA1, PCDHB15, HAVCR2, RAD50, SLC12A2, UNC5A, SKP1, ARL10, AFAP1L1, PCDHGC4, SLC25A48, TMED7, IL9, TAF7, ZNF354C, DTWD2, ZNF346, RGS14, GRM6, SIL1, IL3, DND1, PCDHGB6, BTNL8, LSM11, MZB1, TSLP, SPOCK1, PAIP2, TMED9, UBTD2, TSPAN17, MEGF10, SLC25A46, ADRA1B, CXCL14, C5orf15, XTBD1, PCDHA8, PRELID2, NHP2, EGR1, CDX1, N4BP3, ARHGAP26, STING1, TRIM52, C5orf47, PROB1, SEMA6A, TNIP1, PCDHA5, TTC1, OR2V2, TXNDC15, MCC, KLHL3, RBM27, TCF7, ZFP2, PCDHA13, MATR3, NMUR2, DUSP1, GRK6, SEC24A, FAM114A2, REEP2, IL4, PPP2CA, PCDHGB1, SOWAHA, ZNF474, EFNA5, CBY3, HMHB1, GABRA6, TRIM7, PURA, FNIP1, IK, ABLIM3, YTHDC2, ZNF454, FAM13B, C5orf52, FOXI1, SPINK1, HNRNPA0, GNPDA1, CNOT8, SLC34A1, PPIP5K2, FSTL4, NEURL1B, PPP2R2B, SQSTM1, HARS2, PCDHB3, NOP16

Column: 41467_2020_16682_MOESM11_ESM.xlsx-Supplementary_Data_8-Unnamed_52
Caption: Supplementary Data 8
Genes (323): OR2AG1, MICAL2, FIBIN, OR52B4, PGGHG, SLC67A1, FHIP1B, TRIM6, SLC25A22, MRGPRX4, MRGPRX2, TRIM3, MRGPRE, COPB1, DEAF1, NUCB2, OR51F1, KRTAP5-2, LDHC, SLC17A6, NELL1, OR51S1, TRIM68, OR51B4, IRF7, CRACR2B, SYT8, WT1, MUC2, OR52I1, SCGB1C1, MOB2, PSMD13, NAV2, B4GALNT4, CHRNA10, DCDC1, PPFIBP2, PHRF1, OR51A4, PTPN5, PRRG4, TRIM21, DCHS1, NLRP6, SAA4, HBG2, OR51Q1, KIF18A, MRGPRG, TIMM10B, CARS1, MYOD1, TRIM66, OR51I1, CDHR5, CEND1, OR52N4, TRIM22, OR56A1, ZNF195, OR51G2, HBB, TEAD1, ABCC8, RRM1, TMEM86A, SBF2, TSPAN4, KCNA4, LDHA, DNHD1, LIN7C, TNNT3, LGR4, ARL14EP, STIM1, C11orf42, RNF141, FANCF, OR52J3, OR51I2, SLC5A12, ANO3, TSSC4, RIC3, OR51T1, TMEM80, SVIP, PSMA1, SYT9, OR10A6, OR52N2, OR51A2, OR56A4, EIF3F, DUSP8, CCKBR, GTF2H1, NAP1L4, OR52D1, PTH, OR52K2, NCR3LG1, ILK, ANO9, HBD, SIGIRR, SWAP70, MUC5B, CHID1, RPL27A, NLRP14, KRTAP5-3, OSBPL5, BRSK2, PGAP2, AP2A2, SAA2, RRAS2, SPTY2D1, PTDSS2, OR52B6, RIC8A, OR51F2, CALCA, INS-IGF2, TSPAN32, IPO7, INSC, SCUBE2, PLEKHA7, OR10A3, OR52H1, BBOX1, KCNJ11, OR52E4, NRIP3, OR2D2, ZBED5, OVCH2, HTATIP2, INS, KRTAP5-6, HPS5, ZDHHC13, OR52R1, DKK3, TMEM9B, BDNF, CSNK2A3, PARVA, OR52I2, OR51B6, AKIP1, CDKN1C, MRPL23, METTL15, OR51A7, SIRT3, OR52E6, ARFIP2, OR10A5, TSG101, IFITM10, USH1C, HRAS, PHLDA2, ZNF143, PAX6, PNPLA2, CALCB, E2F8, TPH1, OR52N5, ZNF214, OR51G1, SAA1, CSRP3, IFITM5, FAR1, OR2D3, GAS2, OR52M1, PDE3B, UBQLNL, DNAJC24, RBMXL2, CNGA4, TRIM5, IFITM1, MRGPRX1, MRPL17, C11orf58, ADM, OR51V1, GALNT18, RHOG, PIDD1, ANO5, TNNI2, C11orf21, SAAL1, CTSD, LMNTD2, KRTAP5-1, SOX6, OR56A3, PKP3, OR10A2, TH, CYP2R1, TPP1, RCN1, EIF4G2, OR10A4, ZNF215, STK33, ELP4, IFITM3, OR2AG2, HBE1, C11orf16, OR52B2, ART1, SPON1, TRIM6-TRIM34, CD81, RASSF7, OR52N1, IFITM2, OR52L1, OR52E8, SMPD1, QSER1, LMO1, OR51L1, BMAL1, OR51M1, UBQLN3, TMEM41B, MRGPRX3, KRTAP5-5, PIK3C2A, WEE1, USP47, OR51B5, RNH1, OR51B2, SERGEF, ASCL3, OR51D1, OR52A1, TUB, DBX1, OR52W1, DENND5A, UEVLD, IGSF22, TRIM34, MMP26, OR51E2, OLFML1, OR5P2, IMMP1L, NUP98, OR52E2, BET1L, RPLP2, SAA2-SAA4, TOLLIP, LUZP2, CTR9, CD151, EIF3M, TRPM5, APBB1, CAVIN3, SLC6A5, MUC6, OR52K1, RASSF10, NLRP10, IRAG1, CCDC34, LRRC56, RPS13, MUC15, OR5P3, IGF2, AMPD3, POLR2L, OR56B4, CIMAP1A, OR51E1, RRP8, HPX, OR56A5, ART5, BTBD10, TAF10, OR56B1, HBG1, KCNC1, GATD1, KRTAP5-4, DRD4, LSP1, FSHB, ASCL2, MPPED2, TALDO1, OR6A2, OR52A5, KCNQ1, CYB5R2, LYVE1, CCDC73, SCT, EPS8L2, LDHAL6A, DENND2B, PRMT3

Column: 41467_2020_16682_MOESM11_ESM.xlsx-Supplementary_Data_8-Unnamed_53
Caption: Supplementary Data 8
Genes (156): CBY2, PCDH8, SCEL, SLC25A30, DZIP1, GPC6, EPSTI1, FAM124A, PCDH17, ARL11, FNDC3A, CLDN10, LMO7, SERP2, DCT, KLF5, RNF113B, TDRD3, NEK5, ALG11, SLITRK5, DNAJC3, SUCLA2, KCTD4, SLC10A2, PRR20B, CYSLTR2, PCDH20, SLAIN1, LRTM3, SPRY2, NDFIP2, ARGLU1, ITM2B, ZC3H13, GGACT, CLYBL, TPT1, FAM216B, DNAJC15, EFNB2, OXGR1, SLC15A1, ZIC5, EBPL, TMEM272, CDADC1, DOCK9, COG3, MYCBP2, ERCC5, SUGT1, SPRYD7, PRR20E, GPR18, ERICH6B, TMTC4, FGF14, PCCA, ZIC2, CCDC122, RNASEH2B, DHRS12, KLF12, DIS3, HNRNPA1L2, TSC22D1, TGDS, FARP1, PRR20A, SETDB2, PCDH9, METTL21C, CCDC70, NUFIP1, TPP2, POU4F1, MED4, UGGT2, PRR20D, POGLUT2, DIAPH3, UBAC2, TBC1D4, ATP7B, TNFSF13B, BIVM, PHF11, NUDT15, CKAP2, RUBCNL, GPR183, ABHD13, CAB39L, GPR180, NEK3, LACC1, DAOA, LCP1, SERPINE3, SLITRK6, TEX30, UCHL3, OLFM4, RAP2A, DLEU7, RBM26, COMMD6, STK24, MZT1, ABCC4, MLNR, DACH1, KLHL1, PIBF1, PRR20C, SLITRK1, TRIM13, UTP14C, WDFY2, THSD1, GPC5, GTF2F2, ENOX1, MYO16, VPS36, MBNL2, IPO5, ESD, LPAR6, ITGBL1, BORA, RCBTB2, INTS6, KPNA3, KCTD12, LRCH1, GPALPP1, SOX21, TM9SF2, CPB2, HTR2A, CLN5, NALF1, NALCN, KCNRG, EDNRB, FBXL3, HS6ST3, RCBTB1, LIG4, BIVM-ERCC5, OBI1, SIAH3, RB1, CNMD

Column: 41467_2020_16682_MOESM11_ESM.xlsx-Supplementary_Data_8-Unnamed_54
Caption: Supplementary Data 8
Genes (309): SMCR8, NCBP3, ZNF286A, GGT6, SCARF1, CFAP52, GLTPD2, OR1D2, INPP5K, SMYD4, DPH1, TNK1, ODF4, TLCD2, RAI1, DLG4, GABARAP, ALOX15B, PLSCR3, PER1, OR3A2, TBC1D28, TMEM102, YBX2, VAMP2, TNFRSF13B, GAS7, FXR2, PSMB6, AIPL1, RAP1GAP2, USP6, OR1D5, ELAC2, SHBG, CYB5D2, BCL6B, PIRT, OVCA2, OR1A2, LLGL1, TSR1, TVP23C-CDRT4, ALOX12B, TRPV3, PRPF8, INCA1, WSCD1, EPN2, BHLHA9, DOC2B, PFN1, RCVRN, EIF4A1, CHRNE, NUP88, USP43, DHX33, SMTNL2, SREBF1, FLII, ASGR2, PLD2, SRR, SLC52A1, TAX1BP3, MAPK7, RNF167, SPECC1, RPL26, SLC2A4, SPEM1, CHD3, RPH3AL, RABEP1, RPA1, TRPV1, ENO3, SLC47A2, B9D1, SCO1, ZBTB4, P2RX1, PMP22, POLR2A, MAP2K4, NDEL1, TEKT1, C17orf107, TMEM88, OR1G1, SPDYE4, LGALS9C, SENP3, SLC43A2, PAFAH1B1, RILP, ZZEF1, FBXO39, CDRT4, NLGN2, CAMKK1, DHRS7C, NTN1, RNF222, AURKB, KIF1C, ATPAF2, RNF112, MINK1, NEURL4, ACADVL, NXN, SERPINF2, TMEM220, FOXO3B, SPNS2, GID4, RANGRF, TOM1L2, ARRB2, ZNF18, TRIM16, SLC5A10, OR1A1, FBXW10, MFAP4, OR3A3, UBE2G1, TIMM22, PIGL, RTN4RL1, XAF1, TTC19, ATP2A3, EMC6, MYH3, P2RX5, CCDC144A, CD68, SACK1G, BACC1, ZNF232, TBC1D26, C1QBP, ASPA, ZFP3, ADORA2B, MPDU1, HES7, TNFSF12, C17orf100, MIEF2, DRG2, TMEM95, SGSM2, GEMIN4, MED9, NT5M, CLEC10A, TEKT3, ALOXE3, MYOCD, ASGR1, TRAPPC1, DRC3, SCIMP, EVPLL, ABR, TRPV2, HS3ST3B1, CCDC42, PHF23, EIF5A, NLRP1, ALOX12, ZMYND15, KCNAB3, TNFSF12-TNFSF13, SLC35G6, MYH4, ALDH3A2, PLD6, SPEM2, NCOR1, SMG6, NAA38, METTL16, ULK2, COX10, GP1BA, RNASEK, TVP23B, CTDNEP1, GPS2, MFSD6L, SLC25A11, OR1D4, CLDN7, GUCY2D, TNFSF13, VPS53, MYH13, WRAP53, MIS12, SHISA6, MNT, MPRIP, TRARG1, CRK, ITGAE, SLC16A13, MED31, PFAS, COPS3, GLOD4, GRAP, DNAH9, GRAPL, KRABD2, PITPNA, ACAP1, PIK3R6, TXNDC17, SLC13A5, MYO15A, CNTROB, KIAA0753, CTNS, SERPINF1, ZNF287, LIAT1, MYBBP1A, ELP5, SPATA22, MYO1C, DVL2, MYH1, SHPK, LOC728392, TLCD3A, OR1E1, ANKFY1, TP53, ARHGAP44, WDR81, DERL2, HIC1, HS3ST3A1, RFLNB, SLC47A1, MYH10, CYB5D1, CENPV, PITPNM3, PIK3R5, ZSWIM7, SHMT1, MED11, ADPRM, RPAIN, ATP1B2, SLC25A35, CTC1, CDRT15, SAT2, ARHGEF15, AKAP10, KDM6B, TMEM256, MYH8, CAMTA2, RASD1, TOP3A, LRRC75A, BORCS6, OR1E2, OR3A1, HASPIN, FBXW10B, PIMREG, EFNB3, TM4SF5, FGF11, UBB, SOX15, MRM3, ZNF624, ALDH3A1, ALKBH5, ALOX15, PRPSAP2, CHRNB1, PEMT, FLCN, YWHAE, MYH2, SPAG7, ZNF594, TMEM107, VMO1, KCTD11, CXCL16, STX8, SLC16A11, GLP2R, PELP1, DNAH2, SPNS3

Column: 41467_2020_16682_MOESM11_ESM.xlsx-Supplementary_Data_8-Unnamed_55
Caption: Supplementary Data 8
Genes (235): TMEM238, ZNF471, ZNF530, USP29, RFPL4A, VN1R2, LAIR2, ZNF17, NDUFA3, SIGLEC14, ZSCAN18, NLRP2, ISOC2, SIGLEC10, ZNF543, PRPF31, TTYH1, ZNF628, CCDC106, KMT5C, KIR2DL1, DUXA, ZNF649, LIM2, UBE2M, ZNF548, ZNF586, RDH13, LILRB1, ZSCAN4, ZNF776, ZSCAN1, LILRB3, PPP1R12C, UBE2S, IL11, LENG9, FPR3, ZNF211, ZNF615, SIGLEC5, LENG8, SPACA6, ZNF667, CD33, ZNF8, NLRP4, ZNF549, ZNF836, HAS1, SIGLEC8, ZNF324B, ZNF578, LILRA1, NLRP12, ZNF613, ZNF582, ZNF534, FPR2, ZNF329, ZNF787, ZNF772, ZNF480, ZNF600, ZNF28, MYADM, MZF1, MBOAT7, VSIG10L, LILRA3, ZNF611, CACNG6, VN1R1, ZNF580, ZFP28, ZIK1, ZSCAN22, ZNF587B, ZNF701, FIZ1, BRSK1, EPS8L1, ZNF835, TMC4, SSC5D, SLC27A5, LILRB2, GALP, TSEN34, U2AF2, TRIM28, ERVV-1, ZNF418, AURKC, PPP6R1, ZNF606, TMEM190, LILRB5, ZNF468, ZNF671, ZNF264, ZIM2, SIGLEC6, KIR3DL2, ZNF814, CHMP2A, ZNF83, ZNF584, EPN1, CACNG7, OSCAR, ZNF460, ZNF880, ZNF816-ZNF321P, ZNF773, KIR2DS4, SIGLECL1, ZNF497, NLRP11, ZNF154, ZNF304, LENG1, ZNF577, LILRA6, RPS9, ZNF160, CEACAM18, DNAAF3, ERVV-2, NAT14, ZSCAN5A, ZNF417, ZBTB45, ZNF865, ZNF444, RPL28, PPP2R1A, ZNF135, ZIM3, SIGLEC12, ZNF784, ZNF419, ZNF132, NLRP7, TARM1, HSPBP1, ZNF837, ZNF816, ZNF256, ZNF415, ZNF547, ZNF432, ETFB, NKG7, CDC42EP5, ZNF524, FPR1, ZNF765, ZNF766, LILRA4, ZNF416, ZNF71, ZNF579, GARIN5B, PRKCG, KIR2DL3, LILRA2, ZNF175, COX6B2, ZNF324, C19orf18, KIR2DL4, IGLON5, ZNF544, CNOT3, ZNF583, SBK3, LAIR1, KIR3DL1, ZNF551, ZNF587, VSTM1, ZSCAN5B, DPRX, TMEM150B, NLRP9, NLRP8, ZNF614, ZNF841, ZNF446, SYT5, ZNF552, NLRP5, NLRP13, TMEM86B, ZNF528, LILRB4, ZNF134, NCR1, ZNF320, ZNF350, TNNT1, ZNF347, CLDND2, PEG3, ZNF813, ZNF677, FCAR, ZNF805, PTPRH, TNNI3, ZNF845, ZNF581, SBK2, ZNF808, ZNF525, ZNF761, ZNF331, GP6, ZNF610, TFPT, SHISA7, ZNF616, VN1R4, LILRA5, ZNF470, A1BG, RPS5, KIR3DL3, ZNF749, SIGLEC7, ZNF550, ZNF274, ZNF665, CACNG8

Column: 41467_2020_16682_MOESM11_ESM.xlsx-Supplementary_Data_8-Unnamed_56
Caption: Supplementary Data 8
Genes (78): ICA1, PAPOLB, CCZ1B, CYTH3, GNA12, GRID2IP, MIOS, MMD2, PMS2, DAGLB, RBAK, TTYH3, GET4, CYP2W1, OCM, RSPH10B, ZNF853, INTS1, GPR146, RSPH10B2, UNCX, PSMG3, SLC29A4, IQCE, ZFAND2A, DNAAF5, SDK1, LFNG, FBXL18, VWDE, C1GALT1, KDELR2, ZDHHC4, COXFA4, MAFK, WIPI2, MAD1L1, MRM2, TNRC18, USP42, COL28A1, ELFN1, EIF2AK1, PHF14, THSD7A, PDGFA, CHST12, GPER1, MICALL2, RAC1, RNF216, FAM20C, SNX8, TMEM106B, AIMP2, ADAP1, SUN1, COX19, NUDT1, FSCN1, GLCCI1, RBAK-RBAKDN, CARD11, AP5Z1, FOXK1, CCZ1, NXPH1, ACTB, EIF3B, RPA3, AMZ1, BRAT1, TMEM184A, INTS15, PRKAR1B, ZNF12, RADIL, CHLSN

Column: 41467_2020_16682_MOESM11_ESM.xlsx-Supplementary_Data_8-Unnamed_60
Caption: Supplementary Data 8
Genes (24): DEFB104B, ZNF705G, PRAG1, SPAG11A, FAM90A14, DEFB107B, DEFB4A, DEFB105B, DEFB103B, FAM90A9, FAM90A8, FAM90A19, DEFB4B, DEFB109B, DEFB107A, DEFB106A, DEFB103A, FAM90A10, DEFB106B, FAM90A7, DEFB104A, DEFB105A, FAM90A18, SPAG11B

Column: 41467_2020_16682_MOESM11_ESM.xlsx-Supplementary_Data_8-Unnamed_62
Caption: Supplementary Data 8
Genes (21): MKRN1, UBN2, IFT56, ZC3HAV1, TBXAS1, ATP6V0A4, PARP12, CLEC2L, RAB19, TMEM213, KDM7A, LUC7L2, HIPK2, KIAA1549, ZC3HAV1L, KLRG2, NDUFB2, BRAF, SLC37A3, ADCK2, DENND2A

Column: 41467_2020_16682_MOESM11_ESM.xlsx-Supplementary_Data_8-Unnamed_69
Caption: Supplementary Data 8
Genes (36): EQTN, FOCAD, IFNA8, MTAP, IFNA21, ACER2, IFNA2, TEK, KLHL9, IFNA6, IFNA4, CDKN2A, CDKN2B, IFT74, DMRTA1, IFNA13, IFNA10, PLAA, IFNA7, DENND4C, IFNA17, MLLT3, TUSC1, IFNW1, IFNA1, SLC24A2, IFNA16, IFNA14, RPS6, IFNA5, ELAVL2, IFNB1, LRRC19, IFNE, CAAP1, HACD4

Column: 41467_2020_16682_MOESM11_ESM.xlsx-Supplementary_Data_8-Unnamed_71
Caption: Supplementary Data 8
Genes (731): TMEM215, TMEM268, NPR2, SLC27A4, AGPAT2, SPATA31A6, VAV2, SNAPC4, TMEM203, PLGRKT, IPPK, GLDC, GLT6D1, WDR31, AOPEP, GAS1, SARDH, CLIC3, TMEM252, UBAP2, CTNNAL1, FPGS, PRRC2B, ATOSB, ERP44, CNTNAP3, PHYHD1, SEC61B, FUBP3, RGP1, HABP4, IFNA7, OR1N2, GTF3C5, HNRNPK, RUSC2, ECM2, S1PR3, OR5C1, NTNG2, WHRN, SCAI, DMRT2, RPS6, TDRD7, CNTLN, ZNF484, ZNF658, TPRN, IFNB1, GTF3C4, TMC1, MTAP, IFNA1, EXOSC3, RMI1, TRAF1, NTRK2, FAM221B, LCN15, PAPPA, GNA14, ST6GALNAC6, ADGRD2, EDF1, MRPL50, OR1L3, TTF1, WASHC1, PMPCA, PSAT1, ADAMTSL2, COL27A1, ISCA1, LCN9, TEX10, ZMYND19, ERMP1, TUBB4B, URM1, TMEM8B, CARD9, FAM120AOS, DOCK8, TEK, ZNG1E, ACER2, RNF38, VLDLR, DNAJB5, ZBTB6, CD72, C9orf57, OR13C9, CYSRT1, GADD45G, MSANTD3, IFT74, ALG2, DENND1A, KIF27, DCTN3, PRXL2C, CFAP95, TXNDC8, OBP2A, AK8, DPP7, GRIN3A, ZNF79, MSANTD3-TMEFF1, RABL6, DCAF10, PIERCE1, LHX6, CORO2A, ANGPTL2, TMEM38B, CCDC171, MED22, PTPA, MORN5, PHF19, AQP7, PRSS3, TRPM3, RPL35, OGN, DOLPP1, PTBP3, HINT2, UBAC1, IFNA4, SLC1A1, BRD3, TLE1, ZFP37, TNFSF15, CCL27, UCK1, PAXX, AMBP, FOXD4L4, FBP2, SMU1, PGAP4, NRARP, OSTF1, GLE1, IFNW1, DNAJA1, NUP188, STOML2, ZBTB34, KLF9, TJP2, CERCAM, SLC28A3, BSPRY, MED27, ASTN2, NR5A1, STX17, TLE4, SLC34A3, ALAD, CHMP5, SIGMAR1, TMEM141, ENHO, GARNL3, CIZ1, HSDL2, ASB6, TOR4A, EGFL7, NFX1, NR4A3, IFNA10, RAPGEF1, GNE, KIAA1958, CCIN, NUTM2G, NEK6, FBXW2, SUSD1, CRB2, OLFML2A, OR1L6, ABCA1, OR13C5, SH3GL2, MYORG, CLTA, SNAPC3, GNAQ, NCS1, FAM78A, SAPCD2, GPSM1, SVEP1, OR1L8, ENG, TAF1L, SLC2A8, UHRF2, PAEP, NFIL3, DMAC1, AIF1L, LINGO2, ORM1, BARHL1, TOR1B, PKN3, SPATA31G1, BAG1, WNK2, TSC1, BARX1, PRUNE2, ALDH1B1, TUSC1, NUDT2, REXO4, FUT7, ANXA1, LCN8, SURF6, RECK, ZBTB5, CCL19, TRIM14, C9orf152, SPMIP6, KLF4, NOTCH1, ZNF462, SLC35D2, CAMSAP1, DMRT1, IARS1, QRFP, SEMA4D, SPTAN1, PRRX2, FOXD4L6, NAA35, IFNA17, IL11RA, OR13C3, TTC39B, TESK1, FAM120A, RASEF, OR1Q1, TPD52L3, CKS2, TYRP1, CTSL, MAMDC2, STPG3, LPAR1, PTGR1, ABHD17B, FREM1, SEC16A, DIRAS2, IFNA2, TAL2, QNG1, IFNA6, PLPP6, FRRS1L, C9orf85, OR1L1, BBLN, TLR4, KCNT1, PALM2AKAP2, CDK9, CFAP77, SAXO1, FSD1L, OR13F1, ST6GALNAC4, TRAF2, ECPAS, GOLM1, PDCL, ZFAND5, ENTPD2, SLC25A51, AK3, RALGPS1, RAB14, PLPP7, ZNG1F, FOXD4, ENTPD8, ZNF782, ARHGEF39, GAPVD1, BICD2, IFNA8, ENTR1, MRPL41, TXN, SMC2, SLC25A25, GALNT12, PIP5KL1, MOB3B, ORM2, TMOD1, NPDC1, SNX30, HEMGN, CDKN2B, HRCT1, IFNA14, ADAMTS13, LRRC26, NDOR1, PTPDC1, FAM163B, TNC, IL33, EHMT1, CNTFR, ABCA2, RIGI, CDKN2A, MAMDC4, CDC26, GDA, RIC1, RBM18, SPATA31A1, FIBCD1, SPAG8, NOL8, CEMIP2, SECISBP2, EXOSC2, GALT, CCDC107, CFAP157, NELFB, LRRC8A, UBAP1, SH3GLB2, DAB2IP, LRRC19, CAAP1, KLHL9, SPACA9, LCNL1, HSPA5, CDK5RAP2, EXD3, SPATA31A3, CCDC183, TGFBR1, KANK1, MAN1B1, HDHD3, ROR2, ATP6V1G1, OR13J1, SPATA31A7, ZNF618, CDC37L1, FOXD4L3, RLN2, RNF208, DOLK, B4GALT1, RCL1, GPR21, SHOC1, STXBP1, SHC3, DYNC2I2, RNF224, EQTN, POLR1E, PGM5, NTMT1, SLC31A2, PTGDS, BRD3OS, DNLZ, GOLGA1, CREB3, NIPSNAP3A, LURAP1L, GLIPR2, IFNA13, SOHLH1, ALDOB, C5, HAUS6, OR1J4, NOXA1, CRAT, IFNE, SPTLC1, GBA2, USP20, SPOUT1, ENDOG, XPA, DNM1, GBGT1, ASPN, GCNT1, TMEM245, PABIR1, PLAA, ARID3C, FKTN, EPB41L4B, SPINK4, PCSK5, LCN2, SH2D3C, DNAJC25, NR6A1, MRRF, FBP1, LHX3, DBH, CER1, PLPPR1, FANCG, ASS1, MELK, RORB, GSN, TOMM5, ZER1, KYAT1, WDR38, IFNA21, OBP2B, CACNA1B, NDUFB6, CIMIP2A, NINJ1, RFX3, PSIP1, SPATA6L, ACTL7A, PTPRD, SURF2, TRPM6, CENPP, LHX2, DAPK1, ZDHHC21, CNTNAP3B, SLC24A2, PBX3, LCN6, DMRTA1, PUM3, INVS, RNF183, LCN10, FOXB2, RXRA, JAK2, PHF2, ANKS6, SPIN1, FBXW5, SPATA31D4, NUP214, SLC31A1, PIP5K1B, LCN1, SPATA31F1, RALGDS, OR1L4, PHPT1, FRMPD1, SPATA31A5, SYK, GFI1B, PAX5, PTAR1, LAMC3, ANP32B, SLC71A2, FCN2, PDCD1LG2, SMC5, ELP1, ABITRAM, IFNA5, MPDZ, UBE2R2, NDUFA8, OR1B1, AKNA, ANKRD18A, DPM2, MRPS2, PPP3R2, ANKRD20A1, TOR1A, PPP1R26, EEIG1, TOPORS, PSMB7, C9orf72, ABO, ZNF367, CD274, GRIN1, CDC14B, APTX, AGTPBP1, UAP1L1, BAAT, AUH, CEL, DMRT3, CYLC2, OR2S2, TTLL11, KIF12, ZDHHC12, FOXD4L5, GKAP1, GNG10, ALDH1A1, NXNL2, PPP6C, AQP3, POLE3, ABL1, CTSV, RC3H2, GLIS3, AK1, RPL7A, VCP, TOR2A, OR1J1, OMD, ZNF883, BRD10, UBQLN1, SLC2A6, CARD19, ZNF169, COL15A1, GOLGA2, RGS3, ELAVL2, OR13C2, PSMD5, PNPLA7, CDK20, TTC16, FANCC, DNAI1, TRUB2, NFIB, FCN1, OR1N1, IDNK, MEGF9, NMRK1, PRKACG, FXN, SLC46A2, STOM, C9orf50, LMX1B, UGCG, HACD4, ADAMTSL1, TNFSF8, INSL6, TMEFF1, KCNV2, FKBP15, SPATA31E1, SET, ZNF189, PTGES2, MAPKAP1, RFK, CARNMT1, OR2K2, TBC1D13, ZNF510, ARPC5L, MSMP, HSD17B3, DIPK1B, NOL6, TSTD2, RLN1, DNAJC25-GNG10, PRPF4, OR13C4, SURF4, FGD3, RRAGA, SMARCA2, NSMF, MVB12B, TMEM250, RANBP6, PTGS1, PLIN2, APBA1, RABGAP1, FOXE1, IFNA16, ACO1, OR1J2, NANS, GRHPR, NAIF1, FAM219A, PTGES, CAVIN4, CCL21, DDX31, SUSD3, KIF24, SSNA1, CCDC180, TUT7, ODF2, STKLD1, RNF20, NUTM2F, KDM4C, LRSAM1, NCBP1, SWI5, PIGO, BNC2, RPL12, GABBR2, RABEPK, TBC1D2, SURF1, OR1K1, CIMIP2B, ENTREP1, STRBP, INIP, PRDM12, DPH7, CEP78, MLANA, SPATA31C1, QSOX2, PTRH1, NIPSNAP3B, MIGA2, GPR107, RAD23B, CNTRL, ZCCHC7, UNC13B, SETX, COQ4, C9orf78, C9orf43, ANKRD18B, ANAPC2, INPP5E, MYMK, DCAF12, ZBTB26, GGTA1, SIT1, CACFD1, MLLT3, INSL4, DENND4C, ZNF483, IFNK, ERCC6L2, TPM2, C8G, AJM1, LCN12, POMT1, OR13C8, OR13D1, SPATA31D1, NIBAN2, RPP25L, PTCH1, TRIM32, MUSK, IER5L, WDR5, COL5A1, C9orf40, CA9, SHB, TRMT10B, FBXO10, OLFM1, SLC44A1, PTPN3, SPATA31C2, FOCAD, C9orf153, FNBP1, ZBTB43, FRMD3, TLN1, ACTL7B, NACC2, VPS13A, ARRDC1, TRMO, ZNG1A, IGFBPL1
